Paper: PMC10796274
Source: Rummagene, which extracts columns of genes from supplementary tables. Genes are given as human symbols even where the study used another organism, and not in the table's order.

Column: 41565_2023_1491_MOESM1_ESM.pdf-0-S2
Genes (8): RPS15, RPS16, RPS17, RPS18, RPS19, RPS20, RPS21, RPS25
